Gene lists read by software from the paper's tables and supplementary files (Rummagene). Names were converted to human gene symbols, whatever the organism studied; row order is not kept.

Genes (8): ADCY3, HTR1B, NPY2R, AVPR1B, PTEN, CHRNA7, CHRM5, TCF7L2
Column: genes-16-01131.nxml-Table_3-Gene

Genes (9): ADCY3, GRIK3, PTEN, CHRNA7, HTR2A, LRP5, HTR2C, BDNF, TCF7L2
Column: genes-16-01131.nxml-Table_4-Gene

Paper: PMC12564368
